Paper: PMC8138579
Gene lists read by software from the paper's tables and supplementary files (Rummagene). Names were converted to human gene symbols, whatever the organism studied; row order is not kept.

Column: fphar-12-675396.nxml--NO_1; fphar-12-675396.nxml--No; DataSheet1.docx-0-NO_1
Caption: a concentration dependent manner with IC50 in the range from 1.92 to 10.29 mg/ml (**Table 2**)  Inhibitory effects (IC50 values) of twenty-two batches (S1-S22) of Artemisia argyi leaves on pancreatic lipaseS12S13S14S15S16S17S18S19S20S21S22
Genes (8): RPS13, RPS15, RPS16, RPS17, RPS18, RPS19, RPS20, RPS21
